Source: Rummagene, which extracts columns of genes from supplementary tables. Genes are given as human symbols even where the study used another organism, and not in the table's order.

Genes (6): KDM3A, KDM4A, SUV39H2, SUV39H1, SETD1A, KDM1A
Column: IJE2019-1454617.nxml--Gene
Caption: (Applied Biosystems, Foster City, CA, USA) and SYBR Premix Taq (Cat. RR820A, Takara, Japan). **Table 1**  Primer sequences used for RT-PCRSETD1AJARID1ASUV39H1SUV39H2JHDM2ALSD1JMJD2AEZh2β-Actin

Paper: PMC6612977
